Paper: PMC11796214
Gene lists read by software from the paper's tables and supplementary files (Rummagene). Names were converted to human gene symbols, whatever the organism studied; row order is not kept.

Column: 13321_2025_Article_962.nxml-Table_1-Known_target
Genes (5): PARP1, OPRL1, MC4R, GLP1R, C5

Column: 13321_2025_962_MOESM1_ESM.csv--gene_name
Genes (2355): ARPC3, ITK, MUSK, RPL10, CAMK2A, PDGFRA, RHO, ATP6V1C1, PAPPA, CACNA1F, CACNA1I, CPN2, RRM2B, UQCR11, PTPN11, HSPA4, SFTPA1, COMT, KCNJ2, RNASE4, RPL26L1, SLC25A13, RYR1, CACNA2D2, PAK3, DHRS4, CHRM4, SMPD3, GNAI1, PPIA, AXIN1, RFK, MMP1, RPS17, TRAPPC3, PCTP, PTPRS, NDUFB7, RND3, ASNS, PPT1, LAP3, SLC6A7, RPS13, TNNI3, CYB5B, KCNA2, ADCY5, AMN, RPL35, PARP1, DDX5, NMT2, PTAFR, ADORA3, SMOX, ALOX5, TRPV4, ATP4A, BAG1, NRXN1, ARL1, ACVRL1, B4GALT1, CA9, SDF2, ULK2, KARS1, SLC6A4, GAK, CDC42BPG, GSTM4, MAP4K3, HTR3B, RARRES1, P2RX4, PARP15, A2M, KCNJ3, KCNN3, PLEKHA1, GPX1, PNMT, EHHADH, HSD17B10, LGALS7, RDH12, CCND1, TIMP3, SYK, GRIN2A, PLPBP, PARP3, HCAR2, GLUL, CAPN3, COX6B1, PPAT, ADA, PPP1CC, SPINK6, PPIC, HCAR3, BCL2, DPYSL2, LIMK1, NPC1L1, NCOA5, MTR, CCKAR, HPGDS, PTK2, S1PR3, CACNA1D, RABGGTB, PRSS2, TLR2, HBA1, SCNN1A, NDUFC2, RENBP, IRAK4, CSAD, LTB4R, ISG20, TACR2, ADH4, MAP2K4, CNR2, GLYAT, ALDOB, PITPNA, HTR3D, SERPINB3, PAH, CASP8, SLC38A3, HDAC10, NR1D2, VARS1, PRSS3, PTPN1, ADRA1A, CHRNB2, FBN3, ARG1, METAP2, GRM5, TUBA1C, CYP2C19, LDHAL6A, SIGLEC1, CAPNS1, LARS2, GRM4, DCPS, CYTH2, NME1, ERN1, SCN1B, MAP3K1, SLC22A7, ARPC5, AFG3L2, GABRR2, FARS2, PPP2R2A, DLG4, KCNQ3, GANC, RTCB, CACNA1S, GNRHR, GNAS, KRT2, CEL, SLC9A3, ATP5F1C, TK1, IDH1, TH, ADRB3, P2RY11, SCN8A, HDAC3, PRSS1, PTGER2, IL15, ADCY2, PNPO, GFER, RPS28, PIK3C3, NUCB1, AKT1, PSMA3, NPEPPS, CYTH3, MMP13, CHRNB3, H6PD, PCCA, PHGDH, GNPDA1, SELP, CYP1A2, NR4A3, MMP12, PKN2, KCNK3, PSMC3, CYSLTR1, CAD, CYP17A1, GRM7, NSDHL, GRIK1, GSTA5, DHPS, TPI1, TERT, LYZ, HSD3B2, WAS, RIOK2, SIRT5, RPS6KA4, MIF, EDNRA, GRIA1, UGT3A1, HAO1, FYN, SLC5A1, CIB2, GYG1, IDH3A, EPHA1, CLIC1, MAP4K2, NARS2, KDR, CYP2D6, ATP5F1D, P3H3, NDUFA1, MAOB, GABRA6, PDHB, CKMT1A, PNLIP, ACO2, HTR2B, SOD2, HOXA10, MMAA, PRKCB, MGMT, CPT1A, GPX2, MAP2K2, RAMP3, HDAC7, PTK2B, EARS2, TLR9, AKR1C3, PGGT1B, JAK2, CBS, SMAD2, AFDN, RDX, ATP1A2, BGLAP, ALDH5A1, MDM2, FFAR1, NR1I2, EZH2, PADI1, RRM1, HDAC4, RPS6KA1, SLC16A5, FABP7, FADS1, SCN2A, PIK3CB, GM2A, AK1, FABP6, CAMP, SF3B1, PVALB, HNF4G, EPX, PI4KB, IQGAP1, GABRD, S100G, DNMT1, LIG1, MYH14, PAK6, RPS6KA3, TBXAS1, PDE4D, CACNA1A, ADRA2A, LIG3, RANBP1, ELANE, MYO1E, KIF2C, CAST, UGT1A9, ABCC1, TST, TUBE1, GLRX2, GCLC, DARS1, SEPSECS, ALDH1L1, CDC42, NR5A1, CYP2C18, CD55, GGPS1, INPP5B, TRPM7, DDAH2, ARF1, DPEP1, IGFBP3, CACNG1, SLC7A4, PECR, TRDMT1, RIOK1, P4HB, PTGR2, GABRG2, PRKACB, COX8A, EEF1A1, GLRA1, PAK1, GABBR2, TUBB3, STK38L, RIOK3, CMAS, TTLL3, SCN11A, ATR, DNTT, ARAF, QPRT, GSTM5, ADRA1B, PRKAR2B, SRMS, ATP2A2, CA12, PIM3, CCL2, ESRRB, UCK2, S100A11, HMGCL, ATP2C1, OAZ1, RCAN1, YWHAZ, MT-ND1, PDE9A, F10, AVPR2, CHRNB4, S100A10, TSPO, PRDX1, CANT1, CDKN1A, KCNQ1, PDE1A, RETSAT, SCN5A, CEBPB, HTR1F, MOCOS, FER, CTSL, GABRG1, CDK2, PTEN, CYB5R1, CTSF, GGCX, S100A1, MRTFA, GPX3, S1PR5, DDAH1, AGXT2, BIRC5, SRC, STK32A, BACE1, ACAT1, SORD, TPH2, TOP1MT, TAS1R2, NPR2, SLC1A4, STK16, NNT, ADK, HTR6, ADH7, STK35, SLC22A4, CSF1R, XRCC4, SI, NSF, EGF, GBA1, PKIA, TAOK1, MME, EIF2S3, GPX5, PTGER1, KCNK1, ZAP70, NOXO1, FDXR, NDUFA8, WARS1, SRI, KCNJ9, SPTBN1, CYP2E1, NEU1, NCAN, CALCR, ROS1, TGM2, MGST3, HDAC9, PPP1CA, HGF, SLC22A12, TTK, PSMA6, MET, PAFAH1B3, KCNH7, UCHL1, PCCB, METAP1, HP1BP3, ECI1, APRT, NTRK3, CLEC14A, GHSR, ASPH, RPL14, CACNB4, PLAUR, MT-CO2, KCNA1, SLC25A12, CDO1, MAP2K5, MAP3K20, TFF2, EPHA6, CHRNA1, CRYZ, NAGA, C5AR1, MYH7, POLE2, AGXT, ALDH3B2, NDUFV1, PLD2, PDE6H, PDPK1, ESR2, UCKL1, PLK2, SNRK, IRS1, ALOX15, ME2, XDH, RET, TOP2B, KHSRP, ME3, AZGP1, TLR4, EPHB4, MAPKAPK5, KLKB1, PADI3, PRDX6, HAPLN1, LGALS1, CDK16, ATP5PO, DNPEP, PPP2CB, GAA, PGD, SETD7, BHMT, HSD17B8, CA6, S100A6, ORM1, MMP23B, MAST1, UAP1, IMPDH2, G6PD, RAMP1, DLD, BDKRB2, PDXK, RORB, RAB7A, PHB1, HMOX1, MTTP, NNMT, CAMKK2, DIO3, SLC6A14, SELE, GOT1, HAO2, ASIC2, BAX, SCN4A, CACNG2, MT-ATP6, COX5A, KRT7, RPL37, GSTK1, HIPK2, HNRNPK, REN, PLA2G6, NEK2, HSP90B1, PKN1, MMP27, GRK2, PYCR3, ADH5, FTCD, MAP4K4, MAT1A, MYLK3, RSL24D1, MUC2, NDUFB9, ENO2, HTR3E, ABCC8, CAMK4, ITGAL, F2R, ACTR3, MAP2, SEC14L3, ALAS1, SCN1A, HSD17B11, PHOSPHO1, NPR1, KCNA4, IL5, CLCN2, SLC6A13, KCNJ8, ABCC4, CKS1B, ESR1, EPAS1, CAPN1, PLA2G2A, PLCL1, MGAM, KCNK9, FASN, DHFR2, CHRNA9, CTNS, SLC16A3, RAP2A, L1CAM, PMP2, FSHR, TLK1, ACVR1, EEF2, PPBP, NAMPT, CASP7, PTS, PVR, PLA2G4A, PPARA, UQCR10, SPARC, TAAR1, GALE, PON1, AAK1, MGST1, ALDH1A2, MMP14, USP14, AARS2, SOAT2, CTSS, FXYD2, ATP5MG, NFE2L1, ACTR2, HINT1, GABRB1, GPT2, PSG5, S100A13, GALK1, GLYATL1, NPY2R, SLC16A8, PGR, PFN1, SLC6A2, GMPS, EIF4E, PGM1, FGF2, SCN3A, NEU2, UPP1, NEK4, GAMT, PSEN1, CDK5R1, CUBN, PSPH, OPRM1, MSRA, CSNK2B, FDPS, SSTR2, RPS5, EGLN3, PSMB6, NR3C1, TYMP, PSAT1, SUCNR1, PDE3B, ENOPH1, RPL4, CHRFAM7A, STAB2, LIPF, AVPR1A, CDH5, GSR, MT-ND3, KCNH2, GLUD1, TAS2R16, KLK1, EPRS1, FLT1, GPX4, MAPK3, ELOVL5, UBA1, GLRA2, PTPN12, SLC22A11, DMC1, NTSR2, KCNB1, GCDH, FGR, SLC25A20, SLCO1B1, CACNB2, CSN3, CALR3, NMRAL1, DCXR, GSPT1, B3GAT1, RAMP2, FADS2, SDHC, RDH14, GPX6, INSR, COX7A1, HIBCH, ABAT, IMPG2, TYMS, HAPLN3, SDS, ITGA5, TNK2, BMP2K, LSS, PCK1, PRNP, ETFDH, S100A4, ACACA, CYP11A1, ALDH18A1, CASP9, PSMA7, FKBP1A, MAP3K3, CKB, KRT12, EDN1, ALB, CYP26A1, FARSB, GLTP, SLC25A15, HTR7, S100A7, GCSH, MST1R, COX4I1, PSENEN, AKR1D1, TK2, ASMT, F13A1, IARS2, SLC6A8, GANAB, RPS6KA6, GABRP, PDE11A, KCNA7, MYL6B, IGF1R, BMPR1B, TESK1, CHUK, SMPD1, F3, CALM2, KCNA10, SLC12A2, NDUFAB1, SLC2A1, UQCRC2, SLC7A7, GRM1, LCK, LAYN, ATP5ME, BDNF, CHRNA3, MDH2, VCP, IRAK3, THRB, TSSK1B, AOX1, RDH13, CLCNKA, THBD, ASPG, MC2R, LCN2, PDXP, F7, SEC14L4, MERTK, PTDSS1, SLC18A2, PLA2G2D, PPIB, DHRS11, GLA, CMA1, GCAT, CKMT2, AARS1, NRIP1, PRP4K, NDUFB8, AANAT, EGLN2, INSRR, PRSS8, SLC29A4, CHEK1, EPHX2, PYCR1, PRDX5, PARS2, FPR1, CHRM3, KANSL3, TPMT, HTR1E, GMPR, PTH, ADAMTS5, NDUFA13, TRPV1, IKBKE, SRR, MVK, MAP3K15, RORA, GLRA3, SOAT1, AS3MT, EPHA5, TUBA1B, SNRPA, LGALS2, FES, MYO3A, SULT1E1, LY96, TPM4, POLA1, PTPRE, CSRP1, RALA, TPSAB1, GRIN2B, DPP4, AKR1B10, BLVRA, HIF1AN, AASS, HADH, YARS2, NISCH, GLS, DHODH, CHRNA2, MAPKAPK3, NDUFA5, RIC3, CCR5, ADRA1D, TACR3, TOP2A, NFS1, APOD, FBXO41, PTDSS2, STK3, AK2, PLA2G10, GLUD2, PRKCE, PKMYT1, GPX7, PPARGC1B, GLO1, ATP5F1B, MAPK10, FPGS, SULT1A1, S100A16, AHR, NFATC1, SFRP4, CDC25B, AIFM1, NAGPA, PAK2, TGFBR1, CASP3, NDUFS1, CADPS, SQLE, ATP6V1A, POR, ADAM28, KCNQ4, TRAPPC4, ABL1, KCNH1, CSNK1E, MCCC2, CALCRL, PRDX2, P4HA2, HPD, PPIH, SPIRE2, MMP2, TEK, AMT, ABCB11, CDKL2, NR0B1, LARS1, NDUFC1, NTRK2, ITPA, AGTR1, AMD1, SLC2A2, MELK, SOD1, HSD17B3, GAPDH, IL2RG, GFUS, HGS, MT-ND4L, DCK, ENPP1, CA13, ACE, CDK17, PTGIS, CASP4, ADRA2B, AKR1A1, PHB2, GP1BA, PSMB4, PTGER4, HSF1, NEK5, P2RX2, GGT1, IKBKB, PIK3CD, MTHFR, PGK1, ANXA4, HTR1B, SERPINB9, NR1D1, PRKD1, GRIK2, PTGIR, LYN, RPL11, GLS2, TNFSF13B, TUBB2B, PTGS2, CTSV, BCAT1, KRTAP5-3, COXFA4L2, AOC3, SDHD, PLG, PIK3CA, COX6C, CLPS, ADAM17, PDE4C, NEK3, TRAPPC5, HPGD, CXCR4, GAST, ERBB3, CDIPT, PRKAB1, CTRB1, PPP3CA, RYR2, SREBF1, VCAN, MBL2, CELA1, MGST2, APOH, MAP3K12, MMP3, BPHL, S1PR1, CYP27B1, AKR1B1, ACTA1, ATP2A1, DDR1, AMY1A, RBP3, HMGB1, SV2A, S100B, PDE2A, ISYNA1, WEE1, ACAT2, PDE6G, SLC7A1, KCNB2, CDK4, CALM1, CYP2A6, PDCD6, SMO, XIAP, GATM, ST3GAL5, GSS, NTRK1, EPHB1, MARK2, SRPK2, FGFR3, SLC36A1, GABRB3, CYP11B1, SLC10A2, RRM2, CHAT, SAT1, HCK, NDUFA6, PADI2, CHRNA7, KDM1A, SERPINA1, ALDH4A1, PSMA2, COL1A1, NAGK, CREB1, MAP4K1, PCMT1, VCAM1, UGCG, SPTLC1, ARPC1B, NUAK1, GNG2, CHRM5, CSK, PPCDC, GRIN3B, RPL19, NOD2, SLC7A3, HMOX2, ACVR1B, LCN1, CYP51A1, KCNQ2, POMC, ASRGL1, PLCXD3, SSTR3, TAOK3, GABRE, CRP, SIRT1, ME1, TAGLN2, CFTR, ACSL4, PNP, NPM1, CPNE1, TRPA1, MAPK13, ADRA2C, SCMH1, BDKRB1, ACADSB, BMX, SIRT2, HRH1, GABRA2, MYH9, NCOA2, CALM3, CA5B, KYAT3, HTR2A, TFF1, COX6A2, PIK3R1, TNFRSF11A, HCRTR2, HRAS, PARP2, FGFR1, GMDS, RBP1, GRIK4, MT-ND5, MYLK, IGSF10, ARG2, ALDH3A1, KRTAP5-2, EGLN1, CAT, ANXA1, MTHFD2, CS, PTGR1, GPRC5A, MMP24, ITPR1, BMPR2, MASP2, ALAD, ABCC6, AQP1, ANPEP, MAPK8IP1, SSTR5, SRP14, DHCR7, CYP1B1, PGRMC1, OPRD1, GPR17, CALCA, MYL12A, ALAS2, PAK4, TLL2, KCNK6, ACLY, RAB5A, MPL, DNMT3B, SGK1, CCDC51, HCN2, PYGM, YWHAB, COX5B, SHBG, NPPB, NCOR2, GABRA4, HSD17B1, CFL1, GSTT2, GSTM3, PSMB5, DCLK3, NDUFB10, ABCA1, ACHE, BECN1, ODC1, CETP, ANXA3, MT-CYB, PANX1, HABP4, AURKA, TNFRSF1A, CLK4, TUBG1, C5, FLT3, COPG1, GET3, SLC5A2, NDUFA9, S1PR4, MOCS2, TAT, NMT1, RARA, TNFAIP6, CYP11B2, SIK1, CASK, CAPS, MMP21, BCR, GLRB, PSMA4, PTPN4, GSTP1, PI4K2B, C3, PFKFB1, HSD17B2, ACSS2, ANKK1, UBR4, KRAS, NUCB2, DAPK3, AADAT, CKM, BPI, PREP, TPO, RPL23, CACNB3, ATP1A1, PISD, UGT1A1, PRMT3, ALK, CARS1, CCT3, MC4R, ROCK2, TUB, CHRNA10, VKORC1L1, APEX1, EPHA7, RIPK2, MAP3K11, EBP, SIGMAR1, LTK, MPO, RPL23A, EPHA3, SHMT2, KAT5, RPL13A, TARS2, NUDC, HSPA8, MAPK12, S100P, SF3B3, DBH, SLC6A12, DDC, UQCRC1, P2RY2, ARSA, RXRA, PROS1, NDUFA7, DHFR, THRA, MTAP, CTDSP1, CAMK2D, SLC1A2, MAP2K1, PSMA1, CLK2, MTNR1B, DAO, MAP3K2, SLC16A4, RPS8, CROT, GSTZ1, HMMR, RHEB, MATK, SLC18A1, EN2, LPA, MED1, KCND2, PDE5A, EPHB6, CLK1, MAPK14, SLC9A1, MMP28, RELA, MT-CO1, ACAD8, KCNN1, ECE1, RDH8, TPT1, UROD, MC1R, LCN9, CACNA1H, EPOR, AMY2B, POLK, NEK11, TUBA4A, GRM8, MMP15, TRPM8, ADORA2A, P2RY12, SERPINE1, CCL5, BLK, ZFY, PRKCQ, SLC16A7, KCND3, SLC12A1, ALDH7A1, APH1A, IMPDH1, EEF1A2, CAMLG, KCNQ5, PC, ACOT13, FGF4, OGDH, CDA, DIABLO, ENOX2, SERPINB5, SCPEP1, PCBD1, TNFRSF10B, LDHC, HASPIN, NAE1, GAD1, KCNJ4, RARB, FUBP1, ATM, TP53, DNMT3A, CRH, TOP1, RPL3, CSNK1G3, PIK3C2G, GSTT1, RUVBL2, SLC8A1, MARK4, AGTR2, STK24, CALCB, NR2F1, GRIA4, RGN, KYNU, SLC6A3, RBP4, SFTPD, NDUFA11, NDUFB4, HTR4, TNNI3K, GPI, ACSS1, FAAH, KCNA3, STK33, NT5M, CYP3A4, PADI4, PYCR2, CLASP1, GPBAR1, ACOX1, ADORA2B, TEC, ADH1A, ENPEP, NDUFB2, PSMA5, MCAT, GNLY, TGFB1, HSP90AA1, PCYT1B, CCR2, FGFR4, HPRT1, LCT, RAC1, NPY, PTGES3, PIK3CG, TUBA1A, HNRNPA2B1, PTGDR2, CACNA2D1, PPP2R1A, FOS, PSMB1, PRKAA1, NDST1, PLAU, FOLH1, SCN2B, CMPK1, CA7, HS3ST1, TPH1, RAB8B, FBN2, LDHB, HTR5A, CASP1, DECR1, KCNJ5, TNNC2, HARS1, PGAM2, GUCA1A, RARG, CDK15, TAGLN, SRD5A1, SCNN1D, CXCR1, PPP2CA, P4HA1, ZYX, DCLK2, YES1, CD9, GSTO2, FNTB, NPY4R, SULT1B1, MAP3K19, MAPK7, C8G, GLRX, NT5C2, AKR1C4, PDE10A, SLC15A2, NOS2, HSD17B4, CACNA1C, HIPK3, TUBA8, SBK3, ALDH1A3, PLA2G1B, PSMB2, CTPS1, RHOA, EPHA2, F9, RAF1, NDUFB5, M6PR, CTBP1, PRKCD, KAT2B, SERPING1, ELN, PDE8A, PIP4K2C, STK39, CTSH, MMP25, DTYMK, PPARD, UBC, SF1, SRD5A2, SLC1A7, NCOA1, KCNE1, CCNA2, SDHA, ADSS2, DDX39B, ULK3, CHP1, PTGDS, COQ8A, BLVRB, SMARCE1, AURKC, FDX1, HLCS, PAPOLA, TXNRD1, CSNK1G1, NR3C2, DGKD, STK36, BAAT, NUDT9, CBR1, BRAF, CA8, SH2B3, WARS2, PGAM1, KCNK2, CDK1, FECH, STK17A, CPN1, GRB2, HAGH, P3H2, CEACAM5, CHRNA6, SLCO1B3, IDO1, SERPINC1, CACNA2D3, IDH2, ABCC9, GRIN3A, CPS1, PPP3R2, CDK6, QPCT, P2RX3, GP9, PKLR, TRAPPC6A, HTR3A, HTR1A, TGFB3, PADI6, HRH2, DHRS3, PYGB, GLB1, MAP4, YWHAE, FST, HSD11B1, KLK3, SDSL, PLD1, PRKACA, JAK1, MSMO1, CA5A, GABBR1, SCNN1B, CYSLTR2, ITPKA, SLCO2B1, IVD, NFKBIA, CYP2B6, MIP, ACP1, CSNK2A2, ALDH6A1, CCK, ACE2, PDE4A, KCNC2, CLC, PSMB7, KCNJ12, NDUFS2, AKT3, CHRM1, CPT2, YWHAQ, HBB, NR1H4, CD274, SPTLC2, CIT, SNRPD2, DDX6, GPD1, TGM3, IRAK1, NT5E, MARK1, GSTO1, TUBB6, RXRB, CYC1, CAMK1, GJA1, STS, ALDH3B1, ELOVL2, RPS18, FHIT, SPTLC3, SULT2A1, SCGB1A1, LALBA, CMTR1, PIN1, NDUFS3, SCNN1G, EIF2AK4, STAT5B, PRIM1, PROC, GNMT, KCNMB2, FLT4, GRIK5, SSTR1, STMN4, RIPK4, HDAC2, SLC7A11, DUT, GSTA3, PGA5, CD44, MMP7, MAPK4, VKORC1, KCNN2, ATP6V1B2, CHEK2, MARK3, LDHAL6B, CDKL1, LGALS3, RPS6, S100A12, MB, UQCRQ, FFAR2, SLC12A3, CCR9, FOLR1, UQCRH, DGKG, ASL, GRIN2C, CAMK1G, CAMK2B, PRMT1, GABRA5, NAAA, EDNRB, MKNK1, CTSK, NOLC1, KYAT1, JUN, BTK, TNK1, FOLR3, IDE, CYCS, DAGLA, IGF2R, PDE4B, ADH1B, SCARB1, ADSS1, VDAC3, TNNC1, HK1, GLT6D1, TNF, AHCY, CYB5R3, SLC1A1, IFNB1, HCRT, CILK1, ATOX1, PFN2, RCVRN, SHMT1, NADSYN1, CALY, AKR1C1, PLA2G7, EIF2AK1, CA2, CSF2RB, GOT2, MAT2A, KEL, MAP3K6, TPM1, DMPK, GLIPR2, CACNA1B, DARS2, MYLK2, TUBB, CDK9, CYP21A2, CANX, PDHA1, DSTN, FLNA, ADH1C, ADORA1, PFKFB4, EIF3F, EZH1, EPHB2, RRBP1, TAS1R3, LIMK2, IGF1, ATP5F1A, HIF1A, OTC, CES1, UQCRB, ASPA, TPD52L2, KCNA6, TARS1, POLE3, SNU13, SIRT3, SBK1, COX7B, PAPSS1, HTR2C, UQCRFS1, IL6, TNIK, CDK7, RABGGTA, CDK8, UMPS, ABCC5, APAF1, PPIG, CTSD, HLA-B, LPL, NDUFB3, KIF11, ACADM, SLC29A2, GSTM2, STK38, DAPK2, GABRR3, TPM3, TRAPPC1, LIAS, GART, GSTA4, LCMT1, ASIC1, KCNC4, B3GAT3, ECHS1, ACAA2, EEA1, DGKA, ARL5B, POLB, NDUFS5, TRPV3, MAPK11, NFKB1, FGF1, TUBD1, NEK1, MCCC1, CATSPER1, MMP11, BHMT2, DAPP1, MTOR, DUSP23, PAM, DLAT, MAP2K3, LHCGR, UBB, CD1D, IMPA2, ENO1, COMTD1, SLC25A5, CIB1, ACSL1, AADACL2, LCTL, GRIA2, PPP2R5C, NAGLU, FNTA, SLC6A1, GPR35, STAT3, HSP90AB1, PIM1, POLE4, RPL10L, GCH1, PLCD1, GABRQ, FBP1, KIT, TRPM4, ITGAV, PLK1, MAOA, REG1A, PDF, MAPK8, NDUFV3, CA4, GLP1R, CPB1, CXCL8, IFNG, SIK2, DYRK1B, RPS19, GRIN1, OXTR, LEF1, HMGCR, SPHK2, PDHA2, PTPN6, ANXA2, PDE3A, NDUFA2, TRIM13, PLK4, SRSF4, ALDH2, FRK, MMP16, PCNA, F2, FTL, BCKDK, SCN3B, TREM1, MAPT, LTC4S, HSD11B2, HNF1A, PAK5, SLC1A5, ARF4, PRKAR1A, PPP3R1, SLC12A5, KLK7, NDUFA10, RDH11, NARS1, HABP2, VDAC1, BCHE, RPL8, SYN1, CYP2C8, MAP3K4, SLC6A11, SULT2B1, PIPOX, KCNH6, HCRTR1, CTH, NDUFA3, CFB, TRPV2, MTFMT, GAD2, LATS1, YARS1, TRAPPC6B, PSMB3, SFPQ, PTGDR, SIGLEC7, C1QBP, CASR, MLNR, RNASE2, CA11, IDH3G, HSD3B1, SMPD4, MCHR1, MAP4K5, HNMT, CALR, OXCT1, CA14, OAS1, RAB11A, CNGA1, FARSA, CARS2, SLK, SLC12A4, IFNAR2, AURKB, FGFR2, IL3, PHKG1, CRAT, TYRO3, MYLK4, ORM2, NDUFA12, ACADS, PDE1B, ERBB2, TPK1, MTHFD1, MT-CO3, MYC, NQO1, VLDLR, CTSG, GRIK3, ASIC3, TF, PLK3, SMS, SLC16A1, MAPK1, LSM6, ECI2, ARL5A, VDR, ARPC2, GCLM, TCN1, HEXB, RAD51, SLC16A6, ABCB5, TIE1, GABRB2, POLA2, HDAC8, ASS1, GUK1, GAPDHS, LTA4H, ESRRG, LGALS9, KCNMA1, PDE7A, CREBBP, TMPRSS2, CXCL10, DHRS4L2, TPSB2, JAK3, FABP2, L3MBTL1, HPN, HNRNPD, RPS9, ALDH1B1, PTGS1, MAP3K9, GPHN, CCKBR, NPSR1, KLK6, GNAT1, SSTR4, MAPK15, ACCS, CYP3A7, QDPR, MMP19, PHYKPL, PGLYRP3, ABO, CACNB1, INCENP, POLE, SF3A3, EPHA4, KCNC1, KCNC3, LRAT, VIM, CA1, NQO2, ATP4B, SCN10A, SLC15A1, ELSPBP1, KCNJ1, GABRA3, KCND1, F11, TNFSF11, GABRA1, TAOK2, FTO, CRBN, RIPK1, HNRNPF, NME2, NR1H3, ACACB, GSK3B, SLC29A1, HAL, PPIF, NR1H2, SNCA, SEC14L2, SKP1, PDGFRB, GGACT, FOLR2, P3H1, MMP20, AMY2A, ANXA5, INS, AK8, LDHA, IRGC, EPN1, NAGS, DYRK1A, GPER1, SCN4B, FURIN, AMHR2, ACY1, SLC16A2, GCA, PIK3C2B, BCAT2, PFAS, SNX3, MMP10, NEK9, BCL2L1, CAMK1D, CA3, ABCC2, KCNJ11, RPIA, COQ8B, SIK3, SLC1A3, LRRK2, CSNK2A1, BCL2L2, ACTG1, NUAK2, HSPA2, KAT2A, PTK6, ABCG1, OPLAH, RNASE3, ADRB1, ALDH3A2, RAB9A, ITGA2B, PROCR, FFAR4, CSNK1A1, PRKCI, SAR1B, RPL18, HDAC1, MTRR, HRH4, NDUFS6, ULK1, DCLK1, PTGFR, CRABP1, GUCY2C, RDH5, ADCY1, MMUT, CARTPT, DSP, UGDH, MAN1B1, COX7C, CASQ2, SCLY, IL2, SERPINA5, RXRG, CDH11, SGK3, GCK, UBE2D2, TBXA2R, PTPRB, ALPI, TLR7, SPR, SLC25A6, MMACHC, PKM, MT-ND4, IL1B, SGPL1, CASQ1, MKNK2, MMP26, CAMKK1, SLC25A4, ALPL, KEAP1, PPP5C, SDHB, CD86, ROCK1, MAP2K6, ART1, ACYP2, PRKDC, CYP1A1, GUCY1A2, NOS1, RPL15, NDUFB1, GRIA3, IDH3B, NDUFS7, PLA2G2E, TUFM, HTR3C, CSNK1G2, CTSB, S100A2, B2M, STK10, NGF, NDUFS4, CCL8, CHRNA4, PAEP, MAN2A1, CACNA1G, GSTA1, APP, SMARCA5, PMS2, HNF4A, PLAT, ARPC4, MMP9, GABRG3, MAPKAPK2, AKR1C2, ATIC, HIBADH, TLR6, SLC7A8, B4GALT4, LTB4R2, AQP3, ARF6, CELA2A, BDH1, HSPE1, NCS1, IKBKG, HADHA, ACAN, OPRL1, ACTB, HMGCS1, ACP3, MAP3K10, HRH3, ESRRA, HM13, ARL3, AKT2, SLC25A2, EPHA8, SLC22A6, ALPP, PAICS, CHIT1, LTF, MGAT1, GRIN2D, OXSR1, PRODH, CYP2C9, IMPA1, HSPB1, OBP2A, GSTM1, PTGER3, TLR8, OAT, ITGB3, CHRM2, ADCYAP1, PEF1, CAMK2G, RAN, ACTA2, GSK3A, ABCG2, MAP3K13, MMP17, TUBB1, LIPT1, GSN, MT-ND6, EXTL2, PLEKHA4, ALDH9A1, HDAC6, RNASE1, NDUFV2, CPD, GSTA2, MDH1, KCNN4, HSPH1, ENO3, GPR12, TLK2, HTR1D, ACSBG1, CYP4A11, SCN9A, IL4I1, YWHAH, NOS3, EIF2AK2, HDC, NDUFB6, MINK1, DDR2, ADRB2, DPYD, CA10, IL12B, SUCLG2, AVPR1B, ALDH1A1, KIF1A, ERBB4, MAPK9, F12, AXL, TYR, CPQ, CNR1, HS3ST3A1, SLC1A6, APCS, UNG, GPT, TXK, TTR, AOC1, MMP8, CPA1, SLC5A6, TXN, NR1I3, CADPS2, GPR18, HSPA5, TUBB4A, TBK1, GRK3, CLEC4E, NDUFS8, MTNR1A, GUCY1B1, FAH, VDAC2, KCNJ6, GLYATL2, TGFBR2, C1S, CALB2, VEGFA, SULT1C4, CLK3, NFKB2, MT-ND2, CFD, PPARG, CYP3A5, ALDOA, PNLIPRP2, RPSA, NIM1K, HSD17B7, CHRNA5, LYVE1, SLC22A5, EGFR, PRKCA, KCNA5, PRKG2, GPR55, ATP1A3, IDI1, CYP26C1, DAPK1, PIP4K2B, SLC22A8, ALOX5AP, GABRR1, TUBB2A, AR, OPRK1, ERO1B, ICAM1, DBI, IARS1, PCYT1A, TUBB4B, ESD, NOMO1, STK17B, TYK2, ST14

Column: 13321_2025_962_MOESM1_ESM.csv--closest_target
Genes (22): MET, CYP17A1, PGR, PARP3, AR, BCL2, RET, AHR, ESR2, GABRA1, AKR1C3, MAP4, MAP2, NR1I2, TUBB1, ESR1, GNRHR, KDR, TOP2A, LHCGR, PARP1, MAPT
